Gene lists read by software from the paper's tables and supplementary files (Rummagene). Names were converted to human gene symbols, whatever the organism studied; row order is not kept.

Genes (7): ADNP2, CCNB1, COL10A1, DNAJA2, GMFB, RAB11FIP5, SAYSD1
Column: main.nxml--Transcript_variant

Paper: PMC7474160
